Gene lists read by software from the paper's tables and supplementary files (Rummagene). Names were converted to human gene symbols, whatever the organism studied; row order is not kept.

Genes (2383): SLCO4C1, DGKG, CDH22, SPTBN4, PDIA5, MEGF6, CAVIN1, TMEM132C, CD63, MYOM2, CDH19, MVD, SLC13A3, PLEKHB1, JADE2, CLPSL2, ELOVL3, FAM3B, PYCR1, TIMP2, CADPS, SEMA3G, CD1C, RTN1, TSPYL5, TMEM170B, SCX, ZNF501, IGFBP6, ACAT1, SORBS1, MRAP2, RASSF9, TMEM63C, ADM5, DOK7, CKMT2, RETREG1, OPCML, C8orf48, TTYH2, ROR1, ZNF34, B3GNT7, NYAP1, BCL2, C1orf115, ACKR5, GABRB3, CCL14, DMBT1, TMPRSS5, RFX2, SLC25A35, FGF9, TRAPPC6A, TCEAL3, ANTXR2, ZBTB47, MLPH, SARM1, HOXC6, ALX1, MAS1L, AKAP19, STAC, PKDCC, TLE2, OXGR1, SVOPL, DGKB, TET1, CAPN13, SLC25A20, DNAAF8, LMX1B, ESR1, CCDC40, KRT27, FBLN5, EDA, MT-CYB, HOGA1, PRLR, ZNF483, STUM, CCL19, CLCNKA, GPRC5B, CGREF1, DISP1, PCTP, FOXI2, LRRC4C, STXBP6, GAS2, TLE6, RFTN2, SPX, SSTR1, TAPBPL, QPRT, RND2, WSCD1, MYL9, HLA-DOA, PDZRN4, NKX3-1, HSD11B1, IFT140, ILDR1, C4BPB, HOXC4, CFAP263, GFRA1, DDC, CYP11A1, TLCD4, TNFRSF14, GGT7, IL17REL, SOBP, AMPH, SPHKAP, USH1C, VGLL3, PPP2R2B, RSPH1, HCAR1, KCNK2, NPY1R, RAB33A, CLEC4F, AR, LEP, TENM1, GSTM4, HRCT1, FAM81A, LONRF2, ABCA9, MAP1B, BMERB1, THBS3, EPHA6, ALDH1A2, FABP7, ABHD14A, SPINK2, MSTN, HMGCLL1, GVQW3, CAPN5, NFAM1, NLGN3, KRT40, AKR1C3, ECEL1, MAP1A, ARHGEF38, APOBEC3D, PNKD, PRDM16, PIWIL2, PATZ1, F13A1, MTURN, RASA4B, NR4A1, ENHO, TMEM52, SLC19A3, POLR3GL, SLC1A2, LHFPL1, LTC4S, CAVIN2, OLFM1, GPD1L, HEXA, DTX1, SEMA6A, TMEM143, FOLR1, AOX1, SLC29A3, RIMS4, PLXNA4, NTS, CFAP61, POPDC2, CHDH, CD33, DOK6, NDRG2, ZNF208, DCAF12L2, DPP4, SYT12, MICOS10, CIMIP2B, LHX2, ACAA2, PRR33, TPPP, RGS7, CDON, SEPTIN6, DLK1, MFAP5, CYP2B6, NTF3, EMID1, APOLD1, FAM107A, C1QTNF9, PPP1R1B, DPT, SYNDIG1L, CCL21, POU3F3, MAGEE1, SCGB2A2, SLC38A10, KCNH8, ARHGAP44, PIGR, KIT, FES, PLEKHA4, COL1A2, SBSPON, DIPK1C, KBTBD13, NR4A2, PKD1L2, RADIL, QRICH2, BAIAP3, TMEM130, PTPRQ, CPE, SGCE, ZC3H12B, CALHM2, EMILIN2, HAAO, SPEF2, CPQ, HIRIP3, SLC13A2, TMEM38A, FOXD3, CLDN10, LMCD1, C12orf57, GRID1, SUOX, CFAP65, GLYATL2, DNM3, OLFML3, ANKRD13B, FAM180B, ANKS1B, GAP43, C11orf21, ZIC4, ECM2, NPC1L1, ZDHHC15, GYG2, OLAH, CCDC80, NAALADL2, OMD, TDRD5, IFFO1, CLDN8, ELAPOR2, NCALD, NTN5, ADCYAP1R1, FBXO16, PMP2, ZNF382, DMGDH, MS4A18, C5orf46, PTGDR2, LRP1, DTNA, RERGL, ITGBL1, ENPP5, VEGFD, HID1, MAOA, SORCS3, RELN, BCAM, FKBP9, PHYHD1, ELOVL5, SOX5, GHDC, C1QTNF2, ECSIT, PDE2A, TMEM116, TMEM25, SYT15B, FOXI3, GSN, CHRD, IGSF9B, TEF, LGALS2, PIK3R6, CMTM3, HOXB3, PDZRN3, FCER2, PAX6, PMP22, ZHX2, CRHBP, FRRS1L, RGL1, TMEM178B, AGR3, CSRNP1, PPARGC1A, GPRASP1, CTTNBP2, PDZD4, CLEC10A, FCGRT, MSX1, ENKD1, NOP53, CNDP1, FUZ, CCDC170, OSGIN2, GULP1, TUB, CPZ, PRUNE2, C6, FBP2, PEBP1, FADS1, MAGEH1, S1PR2, COL1A1, ABCA4, TGFBR2, FAHD2B, CILP2, CSDC2, RGS16, UGT8, NPM2, CDC42EP4, TMEM229B, TMEM108, ZSCAN18, CLCNKB, INSM1, CDK20, VEGFB, EVC2, NPFFR2, L3MBTL4, MYOM1, ADRA2B, FAM13A, SYNE1, PXYLP1, CNR1, STMN3, ABCC8, LONRF1, CADM2, ANKDD1A, FCGBP, PCCA, MRPL24, CNRIP1, PRKAG3, ASTN2, NFATC2, WIF1, ZNF546, MGP, SCN11A, CCDC102A, CNPY3, ZEB1, SHOX2, ROBO3, TRPC1, MAPT, AVP, EXTL1, CALHM5, SFRP4, SLC27A6, LNP1, SERTM1, VASH2, ANO2, HIC1, MTARC2, PRRT4, NUPR1, ZNF578, ADGRG2, MEOX2, PELI3, HS3ST4, ASIP, FIBIN, ZBTB20, PCOLCE2, PNPLA5, CHST7, DCHS1, C1QTNF4, CSN1S1, SRL, CDH7, NCAM2, GLIPR2, CACNB1, FRMD1, CYB5A, PCDHB11, MYRF, SHC4, PFKFB1, TNFSF12, PDGFRL, GNG2, TMEM232, CNTN6, CHCHD6, AGMO, TMEM213, IL34, DTX4, FAM110D, HYDIN, STARD9, PPM1H, FGF10, MATN4, ARHGEF26, KCNA2, CYBRD1, SORBS3, MYOC, TMEM200B, RCAN2, FOXI1, EMILIN3, RXRG, OSR2, MCRIP2, PDE8B, LTBP4, COCH, KBTBD11, CLDN5, CLYBL, ATP6V0A4, TCF7L1, CD74, YPEL4, KCNB1, NRG3, GPAM, IGFBP5, PCDHB4, GAL, DIXDC1, MUSK, CFP, CC2D2A, TSPYL2, RORB, UBXN11, CGNL1, SLC47A1, DCD, GPR37L1, SIK2, AJM1, SLC25A4, SELENOM, MBOAT1, ICA1, TIMD4, ADH4, CREB5, SCGB2B2, HRC, GYPC, ROPN1, COL28A1, CCDC160, CBFA2T3, DACT2, GSTM2, MRC1, DNASE2, AGFG2, PARD6A, MAOB, ROPN1L, TSPAN33, KANK2, TTC38, CYP4X1, RERG, SLC60A1, NEDD9, COLGALT2, TMOD1, DHRS3, ARMCX3, VWC2, PNMA2, PEG3, OXER1, KCNA6, DIO3, TPSAB1, TMEM8B, SNCG, CNN1, ABHD8, ANTXR1, PKIB, CCDC158, PDK3, HACL1, ARMCX4, FBN3, LEFTY2, FBLN1, FA2H, ASXL3, RPRM, SCUBE1, CTNND2, C14orf180, SV2B, ZNF768, SHISA4, CNTN4, LHFPL7, MECR, TBX15, WDR88, CCDC106, RTN4RL1, ADGRA2, ACSM3, TCF23, SPDEF, BST1, GCHFR, FBXL22, VIM, FXYD6, CX3CL1, ALKAL2, PTPN18, CCL8, LY6E, KCNAB1, ZNF835, ZDHHC2, MUCL1, CACNA2D2, CACNB2, PLD3, FBXL7, ASIC3, ARL2, UBIAD1, KCNK5, LDLRAD2, EFCC1, CIDEC, SAXO2, ZNF704, ZMAT1, RAB3IL1, KLF15, PCDH11X, PRR15L, CRIP1, PGPEP1, SCGB1D2, PEX5L, GFRA3, TRIM50, LGI1, CLDN19, FAM53A, SLC25A34, EBF1, SLC27A2, KCNK15, MORN5, DBN1, BHMT2, HNMT, TPO, ERGIC1, LYRM9, FADS2, CRTAP, CTSG, CLDN3, TXNIP, CFTR, PPP1R9A, FARP1, AMIGO1, SHE, HOXB4, LRRC26, TFF3, ANO1, SULT1C4, SLC26A4, FERMT2, FOXO6, PLA2G2C, CEP85L, RILP, VSIG4, SCN7A, ACVRL1, ADRA1A, FGF16, KLHL35, CACNA2D4, EID3, EFHD1, MAGI2, ENTREP1, EFEMP2, TTR, ZG16B, SPOCK1, IQGAP2, PLTP, COL6A6, ALOX15, PLA2G2A, CD34, GSTM5, LRFN5, RNF150, BRINP3, VEPH1, NHLRC4, SEC14L4, DAB2, PLA2G4C, FAM47E, NRSN2, ME3, GABRG3, NIPSNAP3B, FAM184A, AAMDC, SSC5D, CORO2B, TBX18, ACACB, STMN2, KRT85, FMO5, TNXB, LRCH2, SHH, CPA1, TRAPPC3L, MYDGF, EDNRB, FXYD2, PGRMC1, COL20A1, TMC4, UVRAG, SYT1, RDH5, KRT74, FLNC, ZNF418, FBP1, ACTA2, APOL3, MARCO, CIITA, LDHD, MUC12, CRIP3, CCSER1, PPM1K, TMEM47, AVPR2, CHRM3, HEPACAM, ADRA2C, KRT77, TOX3, SLC25A42, NSUN7, METTL24, DENND2A, MOGAT1, ANG, NDN, GDPD1, NUCB2, IGF1, TMEM35A, RNF130, CATSPERG, ZSCAN4, NCMAP, FCER1A, TTLL1, MT-ND2, IGSF11, C1GALT1C1L, SYNM, LRRC10B, GLDN, ASTN1, PLIN1, PELI2, ADCK1, CD200R1, RGN, GMPR, A4GALT, PIP, HGD, SMIM10L2A, ELAPOR1, P2RY12, MROH8, SCARA3, RIN3, ZCCHC24, ALDH1L1, EIF4E3, HAPLN2, FABP9, SLC4A5, RHOXF1, SLC9A2, AP3B2, GRIN2A, SNCA, MPPED2, ADCY1, PCP4, FUT9, TUBB4A, CSF1, TBC1D5, FASN, GOLT1A, SHC3, ACSM2A, ZNF582, FAHD2A, ARK2C, CD300LG, PTPRS, ACOX2, GLI1, HIF3A, CYP46A1, KRT25, C3orf70, ACSBG1, LRRC51, GPC4, BCAT2, ADAMTS15, RBP4, PEMT, NALCN, PTGER2, DHRS12, ANKRD24, LGI3, FAM234B, NRROS, CHADL, TIMP4, EFEMP1, PKHD1, DMBX1, KLF2, CD1B, FN3K, KLHDC9, BRINP2, PTCH1, DNAI1, LGI2, KLF14, RETSAT, GALNT8, PLEKHF1, GDF10, RSPO1, TFAP2B, JAM3, DEPP1, GABRA2, SYNPO2, TM6SF1, HAND2, LIFR, ABCA10, WSCD2, HEATR4, ATP10A, SYT13, OLFML1, MYO7A, CREB3L4, PLIN2, RGMA, SP5, KRT7, FKBP5, PLPP3, PLEKHA6, OTOGL, CLGN, ARHGAP20, HSD17B13, TOGARAM2, DPEP1, PROS1, PCDH9, PDLIM3, SMARCD3, ZNF677, SMOC1, DYNC1I1, JPH4, FAM221A, IQCN, LRRC75A, PLA2G5, ZNF853, PDK4, FNDC5, PLN, DPYSL3, CD248, EGR1, FGD5, RASD1, TTYH1, KIAA1755, MYMX, CD8B, CYB5R3, NRXN1, FAM156A, ADGRE5, FGF2, PCDH15, TACR2, HSPB3, JDP2, CRY2, JAZF1, NCAM1, ESRRG, ZNF385C, SGCA, ADH1C, SHF, SIL1, ZNF575, VTCN1, SLC46A1, CUEDC1, SCUBE3, CHRM1, PLEKHG4, BST2, KRT19, CFAP107, SCGB2A1, IL17RB, FBN1, LFNG, TMEM132E, SYPL2, BMP5, ACSM5, ARHGAP6, PM20D1, SMIM22, BEX1, PNLDC1, CIMAP1C, GKAP1, KLF9, ISYNA1, ACADL, SLITRK4, CADM3, ERBB4, FGF13, CLEC3B, C22orf39, C17orf113, LPAR1, SMIM1, CHKA, COL26A1, GPR34, HIBADH, ACSL5, PTGFR, PPP1R3G, ABCB4, SORBS2, PACS2, BCHE, STK32A, ST3GAL4, ZNF415, ABCC9, ACSF2, UBE2D4, SERPING1, ADGRB1, PLCB4, ADRA2A, RASL10A, FAM228B, CYP4F8, SLC26A1, PXMP4, RABL2A, MGST3, CD99L2, FOSB, LEPR, COL14A1, DYNLL2, SLITRK3, LTBP3, AGBL4, CCL13, CCDC30, PRG4, NTN1, ENPP3, SLC7A2, RBPMS2, ARMCX1, INHBB, NRN1, STK33, FAM174B, MMP17, ALLC, TGFBR3, AADACL3, PLP1, SYN2, CACNG4, PLPP7, GOLGA8M, PIGT, MAN2B2, GRIN2C, IL11RA, ANKRD33B, CAPS2, ZNF358, CD207, CMTM7, SERTM2, P2RY14, ARL6IP5, CHRNA2, HLF, ABCD2, HOXA10, CST2, TSGA10IP, CBLN3, MT-ATP6, LIPE, KLRF1, RLN2, GALNT17, FCN2, UNC13C, PHYH, AXDND1, FGFR1, TTC36, CLSTN3, BHLHE41, DCDC2C, MRGPRE, KLRF2, EPHA5, RAX, ICAM2, GPRASP2, RFPL2, ELMO1, FABP4, F7, SNX8, CYP3A4, SEMA3B, KCNN4, GAS6, ATP8A1, ZNF652, FTCDNL1, YBX2, ST3GAL5, TLCD1, AARD, SGCG, TRHDE, SLC7A10, CFL2, RAB3A, CHCHD10, ACTC1, THRA, SLC2A10, ACADS, THRSP, PRKD1, ZFHX2, LMOD1, TCEA3, PER1, TMEM221, PTCH2, SLC46A3, SPAG6, TBC1D16, PRRG3, C3orf18, CEP126, CDHR3, TNMD, GRIA4, JUN, RASGEF1C, CAV3, LHCGR, RUNX1T1, GRIA1, PXDC1, CUX2, SCGB3A1, FZD7, PTN, CPED1, C16orf89, RGS6, SLC41A2, RNASE6, CASQ2, ANGPTL5, TPPP3, C10orf105, PLEKHH1, PLIN5, HFM1, KRT8, GJC3, ADD3, CHAD, SLC22A31, SLC8A3, SLC14A2, LRRN4CL, CCDC85A, AGPAT3, TMPRSS3, SLC16A8, GABARAPL1, ISLR2, MYH11, KRT81, RASL11A, PLPP1, ZNF385D, LILRB5, ACOT4, SIGLEC8, PLAAT5, VPS37D, CCDC154, AP2A2, IRX6, DLC1, PADI2, FITM2, PTPRT, NTN4, MMRN1, ATP6V0E2, LAMA2, BTC, MYH3, FZD9, GARNL3, GABRP, CLVS2, SULT1A2, TESC, SLC4A4, ADORA1, UCHL1, KRT71, WFIKKN1, ANKFN1, SLITRK5, CSRP1, PLSCR4, CARNS1, AGTR1, CRISP3, ZCCHC2, EMX2, SCN2B, BEX4, IL15RA, PSAPL1, PRKAR2B, ADAM33, TMEM98, SCN4B, PCDH19, CIDEA, MAP6, SEPTIN11, GPC3, PHYHIP, CRLF1, HOXB6, PRB1, TRIM55, PCBD1, ACOT2, PYROXD2, ACHE, SULT1C2, LDB3, MRGPRF, RHEX, ITIH5, NR1H3, AGT, SEMA3D, TOX, DNALI1, ZNF667, RHOU, EXOC3L4, HSPA12B, MUC5B, TDRD10, ZNF423, CCM2L, PABPC5, ALDH3B1, KCNQ1, SLC45A1, CAPN6, MYO15B, DCLK1, CBX7, CCL23, MAMDC2, PCDHB7, TAMALIN, DNAI7, FZD4, SLC12A2, HLA-DRB5, DCN, SAMD13, SHROOM3, ADHFE1, KIF17, WHRN, TSPOAP1, SSC4D, NR1D1, TJP3, SLC16A11, WFDC3, PAK3, KCNQ4, SLC26A3, MMP27, SCN1A, MYO16, LSP1, ADTRP, GALNT13, SAXO4, SLC1A7, ZNF135, RBM20, DKK2, CA6, SPTBN1, RYR2, SERHL2, GPR173, HDAC9, PCCB, KCNMB1, IRAG1, NPTXR, TMT1A, ADAMTS10, CHI3L1, THBS4, GDPD5, ROPN1B, CELF2, NTRK3, TG, RASGRF1, ACSS2, PCSK2, CD8B2, GLRB, ARHGEF6, SOX8, MGAT3, ADGRD1, FZD8, GXYLT2, ADH1B, PRDM8, SOD3, FGFRL1, KRT83, CYP4V2, AGPAT1, TSPAN32, STXBP5L, BEX2, CLU, NUMBL, NFIA, LRP1B, MSRB3, ABCA2, SLITRK2, ABCA6, DDAH2, AK5, MALRD1, ALDH1B1, XKR4, CPB1, NRK, TMCO4, IL6ST, KLB, HOXB7, BOC, TMDD1, SLC4A10, PBXIP1, ANKRD53, ZNF536, FHIT, KIF12, MLXIPL, ABCC6, CRB2, LRRC63, IL16, FAM149A, IL17D, HOXB2, BMP3, DAAM2, CCDC107, PRIMA1, MARVELD1, KRT18, IVD, MISP3, LRRTM3, ITM2A, OAF, YJEFN3, TRIM36, RBP5, SDC2, RUSC2, COL9A2, SORCS1, INSYN1, CDO1, ASPA, FIGNL2, RNASE1, DUSP4, PTH1R, XPNPEP2, ASS1, CXXC4, TMEM150C, TSPEAR, KCNS2, SSPN, C16orf86, ATP6V1B1, LIMS2, PNMA6A, PEBP4, NXPH3, YPEL1, LMX1A, IRX1, ITSN1, GRB14, MYRIP, MYADM, NPHP1, NNMT, ACADM, ZNF454, NRXN2, DMRT2, MKRN3, USP44, ACP6, HLA-DQB1, KIAA1614, CLDN11, RGL3, FOXC2, FOXL2NB, ALX4, RCOR2, TSPAN7, ANO5, MXRA7, PARP10, SLC16A4, ZNF737, SLC2A4, FAM180A, SNRPN, SLC16A2, DNM1, LINGO4, APBB1, RGS22, EPHA3, PAX3, SYNE4, ZXDB, SOX3, GFRA2, KIF7, SERPINA5, SNORC, CELF5, DDO, LRRC17, PALM, SOAT1, HADH, LST1, NXF3, ECRG4, WNK2, MT-ND3, SLC25A29, CP, AIFM2, ASB9, GALM, CXCL12, RIMS1, SVIP, PRR15, MCRIP1, IFT122, GNG7, CRISP2, CAMK2B, ATP8B2, IRS2, NOVA1, TMPRSS6, KISS1, DRC5, WFDC2, GALNT12, SH3KBP1, SEMA3E, SYBU, PNMT, ACKR1, MT1A, TERB2, SFRP2, PCSK1N, PARVB, TRIM2, CFAP73, SPIN2A, CLIP3, ALOX15B, PPP1R14A, CYP1B1, RAB6B, MLC1, ZBTB16, CHRDL1, TBC1D24, EPHX1, NIM1K, CRMP1, NUCB1, SLIT3, SOX13, TDRD12, PLIN4, NR3C2, CSF1R, MT-ND4, NTRK2, LIPC, ZNF214, S100B, CCDC141, THPO, AWAT2, PRKG2, ZDHHC1, PLAC9, NT5M, SCG3, NAALAD2, CBX6, RTL5, PRAF2, CYSTM1, RHPN2, MTARC1, GPR17, OLIG1, CIMAP3, SFTPC, SLC66A3, GRIK3, SMIM41, MC5R, PCDHGA4, GAL3ST1, ST8SIA1, AWAT1, MS4A4E, SIDT1, GPC6, PLPP4, PRKN, TAFA5, TNFSF13, SFRP5, GNAZ, CLIC5, NPIPB2, ABHD14B, TMEM100, GPX4, TRIM9, NR2F1, EPB41L1, FOXD4, B4GALNT2, ACTG2, RPRML, DNASE1L2, CAPS, NRG2, MAPK8IP2, PIWIL4, MUC20, DNAJC4, ACO1, ATP1B1, ANGPT4, KRTAP11-1, ZIC1, PNPLA7, CDKL2, ALDH6A1, DDR2, AHSP, DAPK1, FOXD2, ADAM22, ZBED3, ABCA8, TSPAN4, SCRN2, PCDHB6, HS6ST3, CCN5, DSCAML1, GPER1, ACADSB, IGF2, CNKSR2, JPH2, MT1M, CDNF, SLC25A18, CHID1, PGM5, SEZ6L, MYEF2, PPARG, C22orf31, NAP1L5, ADAMTS8, KCTD16, HABP4, ABI3BP, ACSM1, CFH, IL18BP, S100A4, ATP13A5, HLA-DQB2, VAMP5, ELAVL4, WIPF3, OPHN1, FNDC4, TMEM176B, SPRY2, MAP1LC3C, ITGA8, ZNF676, TMEM37, SBK1, ALDH5A1, ZNF438, COL9A1, CAPN9, PODN, KDELR3, NBEA, PDZK1, MRAS, BIN1, MICU3, OBP2B, PLCXD3, FAM161B, MACROD2, CTSH, PI16, SH3BGRL2, CPEB1, LRRC18, RAB19, FGFBP3, PNMA8B, ATP2A3, CA11, MCF2L, PTX3, RNF180, ENPP4, SHISA3, NDNF, PTGER3, ERN2, CTSK, FSIP2, TTC28, IGSF10, ZFP2, PON3, ALCAM, LCA5, ITGA9, NME5, BCAS1, CILP, NXNL2, GAA, TPSD1, MUC7, TMEM240, RNF125, RBM24, PODXL2, WDR17, CYB5R5, ATP2B2, CAMK1, RASD2, ANXA6, LIX1L, PTPN5, CYP21A2, C1QTNF1, AFF3, ART4, PAMR1, ABCA3, CCDC180, FAM228A, KRT72, TNS2, GSG1L, MMP23B, KHK, ASCL4, SYNE3, POMGNT2, B3GALT5, APMAP, SHC2, MVB12B, SLC25A23, KAZALD1, GPR27, ZNF471, AKAP12, LOX, FRS3, HLA-DQA1, LGALS12, LMO3, ZNF610, GRIK5, KLHL4, NEK11, CLIC2, LYVE1, KIF26A, ADCY5, DPYSL2, CKB, TLL1, GPT, TLR3, PLLP, CCDC146, ENPP2, ATP1A2, RPH3AL, ASPNAT, AKR1E2, CRHR2, CMBL, TMX4, SLC43A1, LRRC49, ATP1B2, CRACR2B, ST6GALNAC5, FAM133A, CPNE9, OXT, MEST, ELANE, GALNT16, CCDC149, PLCH1, ADCY8, SLC14A1, ARFGEF3, TSKU, RARA, MIPOL1, CPAMD8, ANGPTL1, TRABD2B, DDX25, KRTAP17-1, MYL3, PYGM, DRC3, FHL1, GADD45G, NAGLU, ENPP1, ABHD12B, KRT86, ADD2, SPEG, ETNK2, NINJ1, CTSF, TMT1B, ACE, TK2, IGFALS, ZNF844, ARHGEF25, AADACL4, PRR5, CD320, PPIL6, SYP, TLR4, PRDM6, ACSS3, LVRN, RASL12, RNASE4, NLGN1, ABHD1, ADAMTSL3, SLC15A3, CA5B, VIT, APOC1, FYN, G6PC3, ALDH1A1, RHOB, NIBAN1, TPM2, ELN, KRT79, RNF175, GPBAR1, MT1X, DDAH1, SLC26A2, SURF1, ATF3, B3GALT1, FBLN2, MT-ND6, TSC22D3, GK5, KRT28, SCN9A, ZBTB12, PRELP, OPRPN, RGS9BP, KLHL23, FEZ1, AQP7B, HUNK, FOXA1, PPP1R36, PID1, HHATL, APOE, UBA7, CRACR2A, KATNAL2, DCXR, PDE9A, ERICH2, MAPK4, NINJ2, GCNT1, RRAS, C14orf132, STAT5A, P2RX1, DHRS2, TF, LPO, DES, NRIP2, CD151, SERP2, GASK1A, ADAMTS1, ZBTB10, TUBA1A, DCST2, SEL1L2, SERPINA9, OLIG3, WDR72, GUSB, JUND, PLBD2, RNF212, CPO, SUSD5, NACAD, C10orf90, PLAAT3, SAMD4A, SRGAP3, GALNT15, SLAIN1, LRRN1, ZEB2, LMO2, SEC14L6, PTPRU, CREB3L1, FUCA1, WDR93, RENBP, AQP2, PRCD, CD1A, ACSM6, FAM234A, SPAG8, SALL2, GRIN3A, KRT35, CNTN2, FXYD1, MPV17L, CRTAC1, VIPR2, PON1, ULK4, FABP3, DACT3, TACC1, PDGFD, TRIL, SPATA6, CCDC69, CCDC194, SRPK3, LSMEM2, HLA-DPA1, MED12L, NNAT, FHL5, PGR, KY, NENF, PARD3B, TRAK2, COPZ2, MYOCD, BTNL9, LRRC2, TMEM119, TCEAL2, SH3BP4, PKLR, MPP2, TMPRSS2, ST6GALNAC4, CABLES1, CCDC89, AQP7, C1QTNF12, GLIS2, F8, NBPF1, PIK3R1, MSH4, TMEM140, DGAT2, RAB3B, CLSTN2, SMIM10, F10, PEX11A, KIF6, SIGLEC11, LIPH, SLC25A41, CPVL, TPCN1, EVA1C, RBMS3, PKHD1L1, DNAL1, SELENBP1, SOWAHA, PNPLA2, CCDC74B, AIFM3, C3, MT-ND5, KCNT2, AOC3, ECI2, DBP, TMEM176A, ZNF774, SCRG1, RARRES1, ADAMTSL1, CAB39L, KRT32, HEXIM2, MANEAL, SCARB1, LGI4, SOX10, TMEM63A, PRX, ZFPM2, RAB3C, LGR5, DEPTOR, HTRA3, CRYM, ATOH8, PBX1, MRGPRX2, GABRB2, INSIG1, STKLD1, NEURL3, C1R, ARHGEF40, PLAAT4, TNS1, ID4, F5, TEKT3, AMOT, CDH10, BEST1, SGCD, BRSK2, ZCWPW1, CNTFR, POU6F1, IFT38, SLC27A3, MAN1C1, UPB1, LHFPL6, LACRT, CHPT1, LAMB2, TNN, NEK8, MYEOV, ADAMTS5, FFAR4, FOXC1, LRRC32, EMP3, SLC27A5, SNED1, HSPB6, MT-ND1, P4HTM, NAALADL1, ABCB5, GLI2, SPADH, VSTM2L, GREB1, SCTR, NAP1L3, CFAP161, NAP1L2, ARID5A, SLC22A17, CDK14, NTNG2, ARMC12, MPZ, TAFA2, PDE1A, OTULINL, FAM241B, SMIM11, MAGEA11, ECI1, TSHZ2, PIEZO2, EPB41L2, GRIA2, LDOC1, WFS1, HSD11B2, SP4, GDF2, APH1B, GPR146, PHKG1, PPP1R12B, NUDT16, CD302, C1QTNF7, ACSM2B, HAO2, CMA1, CFD, HLCS, FREM1, PLEKHD1, PECR, MACROD1, KRT73, FAXDC2, PCDH8, ICA1L, SLC27A1, OSR1, GALR1, NFIX, ITPRID1, ENO4, HOXB5, CDH2, TMEM273, RILPL2, ADGRL3, SLIT2, SATB2, TRARG1, SLC17A7, GNE, MFAP4, ORMDL3, KCNIP2, SERPINF1, GHR, FGF14, PTGER4, PNMA8A, NEGR1, SPMIP6, SLC26A7, JADE1, REEP1, COX7A1, PPP1R1A, KBTBD12, KIAA1549, AFF2, MLF1, CERS1, ZNF843, VSTM2A, IL17RD, CAND2, TCEAL5, PDE4A, SUCNR1, CYP27A1, FAM229B, CRAT, FBXO32, ANGPTL7, GGTA1, AKAP1, CHD9NB, DRP2, GATA6, LAMC3, NPR1, SIX3, LOXL4, SLC9A9, RGS9, ACCS, NPY5R, POFUT2, COL21A1, PDE6A, APOD, ADCY2, ZNF428, FOXL2, GABBR2, ZNF620, TMEM139, CD1E, MELTF, SSBP4, LDLRAD4, CES3, CBLN1, LRP5, GOLGA6C, C7, HLA-DRA, CPNE6, PACRG, CLEC2A, DDIT4L, NFIC, TSPAN2, SLC29A1, EGF, CYP2U1, EGR2, CFAP410, PIP5K1B, SLC12A7, CENPV, TNIK, FAR2, LYPD6, TIMP3, KCNJ12, CCBE1, LINGO2, NFIB, SLC35F1, CYP1A1, H3-7, CCN3, SLC8A1, ARC, SLC6A16, PYGB, FXYD7, CABP4, MISO1, RANBP3L, PTGES3L, SEMA3A, MOCS1, SGCZ, MYLK, NKAIN3, FAM86B2, PRDM5, AKR1C2, PRB3, HSPB7, FAM117A, HSD17B14, NEFH, CSMD1, GPR12, CORIN, GOLM2, PHF1, CMTM5, FTO, GPD1, FSTL1, AKR1C1, TMEM97, SMCO4, FMN2, SPARCL1, SCN4A, DMD, MSMB, PDE5A, GPM6A, PTPRJ, BCKDHB, FICD, SRPX, ENTREP2, SVEP1, ADAM32, FBXO15, PTGIS, LRPAP1, FCGR2B, GLYATL1, HMCN2, HOXD4, BEND7, L1CAM, NAAA, TSPAN8, CES1, INMT, TMEM178A, CDH12, CCDC136, DSEL, C9orf152, ACBD4, GPIHBP1, RECK, CNTN3, MAP1S, MAT1A, DPYS, DGAT2L6, TCF7L2, SCARA5, KCNMA1, MATN2, ROR2, LRP3, HSD3B1, FRMD7, JPH3, COL25A1, LRIG1, ITGA7, TCEA2, RAB9B, PAPPA2, POU2AF3, ZNF583, REEP2, TPM1, LARP6, ZXDA, MAST2, ENTPD6, GDF11, SFRP1, REPS2, HSD3B7, N4BP2L1, SCCPDH, NWD1, HPGDS, LPL, GLUD2, SKAP1, P2RY4, HSD17B11, GJC2, MAPK8IP1, MESP1, HPSE2, C2orf72, AMY2B, RNF112, ABCD1, STAB2, MUC1, FGFBP2, NPAS3, MOGAT2, GREB1L, FRY, TMEM255A, AQP1, DGLUCY, HOXB8, TPSB2, RAPGEF3, PLAG1, NLRP3, LURAP1, DAGLA, MYH7B, HOXC9, THRB, BMP4, SGSM1, ZNF275, ACOT1, DENND6B, ZC2HC1C, ST6GAL1, HMGCS2, SLC49A3, CD81, QPCT, HCFC1R1, ZP1, OGN, WASF3, BEX5, CRYAB, ACSL1, C1orf226, UBXN10, KCTD12, UGT3A2, PRB2, TTC6, ADRA1B, GREM2, WDFY4, PPM1M, C11orf96, TACR1, COLEC12, DRC8, NOG, FRZB, MYH14, TSPAN18, SELENOP, HYKK, CLMP, CNIH3, LRRC34, C13orf42, BEND5, PTCHD1, VSTM4, RPS6KL1, PRKAA2, TLN2, DCX, TCEAL6, MAPK10, ADRB1, CAMK2N1, SGK2, NGFR, CHGA, PITX2, PHACTR3, SLC25A45, DNAH6, ABHD11, ZNF703, EDN3, KCNA1, RAI2, FBLN7, MITF, HHIP, ADIPOQ, AXL, LUZP2, TLDC2, TMEM266, UST, BTBD8, STAC2, PTH2R, PKN1, NMUR1, AGR2, ASIC2, GLP1R, PAX1, DNER, TAGLN, IRS1, FGL2, CD70, SYDE2, VASN, TCTN1, KANK3, PCDHB16, TSPAN1, SMOC2, COL8A2, TMTC1
Column: DataSheet4.xlsx-Down_skin-symbol

Paper: PMC12620202 (part 3 of 5)
